Paper: PMC12686536
Source: Rummagene, which extracts columns of genes from supplementary tables. Genes are given as human symbols even where the study used another organism, and not in the table's order.

Column: 41598_2025_27335_MOESM1_ESM.pdf-4-Unnamed_0
Genes (17): RPS28, RPS29, RPS17, RPS26, RPS13, RPS27, RPS21, RPS24, PSMD1, RPS15, RPS19, RPS23, RPS25, RPS18, RPS20, RPS5, RPS16

Column: 41598_2025_27335_MOESM1_ESM.pdf-6-Sample
Genes (18): RPS17, PSMD1, RPS25, RPS13, RPS24, RPS19, RPS23, RPS5, RPS15, RPS28, RPS21, RPS29, RPS20, FAU, RPS16, RPS27, RPS26, RPS18

Column: 41598_2025_27335_MOESM1_ESM.pdf-8-Gene_symbol
Genes (16): IL11, NFKBIA, CEBPB, NR4A2, AQP4, IRF1, IL6, CXCL1, ATF3, NFKBIZ, PTX3, GAPDH, IRAK2, CXCL2, NFKB2, JUNB
